Source: Rummagene, which extracts columns of genes from supplementary tables. Genes are given as human symbols even where the study used another organism, and not in the table's order.

Genes (11): GJA1 FABP5 CEBPB PRL CRABP2 PPARD IGFBP1 RARA ALDH1A3 ANGPT2 VEGFA
Column: FSB2-39-e70291-s002.pdf-1-Rbp4

Paper: PMC11706222
